Paper: PMC10545245
Gene lists read by software from the paper's tables and supplementary files (Rummagene). Names were converted to human gene symbols, whatever the organism studied; row order is not kept.

Column: medi-100-e27864.nxml--Id
Caption: Clinical information and gene expression profiles of 79 ACC cases and 1**2**  xxxxRPL31IRF9UBE2CGSTM2CYP11B1
Genes (5): RPL31 IRF9 CYP11B1 UBE2C GSTM2
